Gene lists read by software from the paper's tables and supplementary files (Rummagene). Names were converted to human gene symbols, whatever the organism studied; row order is not kept.

Genes (20): RBBP5, GAPDH, ZEB1, SETMAR, RTF1, ARID4A, DNMT3B, MACROH2A1, DNMT1, SMAD4, PAXIP1, NSD3, ISL1, ASH1L, NCOA6, TET2, CALCR, BEND3, MYB, SNW1
Column: 41419_2018_1278_MOESM4_ESM.docx-1-RT-PCR_primers
Caption: cells using Lipofectamine 2000 (Invitrogen, Carlsbad, USA) with short hairpin RNA constructs for targeting ISL**1**  Supplementary

Paper: PMC6393520
